Paper: PMC5259995
Gene lists read by software from the paper's tables and supplementary files (Rummagene). Names were converted to human gene symbols, whatever the organism studied; row order is not kept.

Column: 12918_2016_Article_359.nxml--EC_number
Caption: as an example to examine the performance of WIS. As is shown in Table **1**  Functions of genes in valine degradation pathway1.1.1.1ADH2ADH3ADH4ADH5SFA12.6.1.42BAT24.1.1.1PDC5PDC6
Genes (6): ADH4 PRRC2A ADH5 ADH1C ADH1B CD151
